Gene lists read by software from the paper's tables and supplementary files (Rummagene). Names were converted to human gene symbols, whatever the organism studied; row order is not kept.

Genes (5): MID2, BATF, DHCR7, FHL3, FNIP1
Column: 12859_2024_Article_5855.nxml-Table_1-Knock-Out_target

Genes (6): FNIP1, ARHGEF2, SLC25A37, SLC6A9, PIK3CG, SNX22
Column: 12859_2024_Article_5855.nxml-Table_1-Gene

Genes (12): PLS1, SLC25A37, HSD17B7, GSN, CTCF, ANGPTL4, SNX22, MID2, VDAC3, AACS, FHL3, STARD4
Column: 12859_2024_5855_MOESM2_ESM.pdf-0-Gene_name

Genes (11): BATF, SLC6A9, DHCR24, DPP7, TBC1D7, ACSS1, CYP51A1, EGFR, HSP90AA1, TASOR2, HMGCS1
Column: 12859_2024_5855_MOESM2_ESM.pdf-1-Gene_name

Genes (12): SNX22, MID2, CTCF, SCD, DHCR7, VDAC3, HSD17B7, SULF2, AACS, BPI, ACSL6, PLS1
Column: 12859_2024_5855_MOESM2_ESM.pdf-2-Gene_name

Genes (6): HSP90AA1, EGFR, TBC1D7, BATF, HMGCS1, DHCR24
Column: 12859_2024_5855_MOESM2_ESM.pdf-3-Gene_name

Paper: PMC11264509
